Paper: PMC4830611
Source: Rummagene, which extracts columns of genes from supplementary tables. Genes are given as human symbols even where the study used another organism, and not in the table's order.

Column: pone.0153672.s004.xlsx-TABLE_S4-Unnamed_12
Caption: where metabolites on both platforms surpassed evidence for genetic association at P = 5x10e-8 (**S4 Table**)  mGWAS Results for Biocrates and Metabolon with relaxed threshold (5e-8).(XLSX)  Click here for additional data file
Genes (15): THSD7B, CPS1, SLC16A9, ACADM, SGPP1, FADS1, NCOA1, AGBL4, MALRD1, POU6F2, ACADS, SPOCK3, DYNC1H1, ACADL, PRRX2

Column: pone.0153672.s004.xlsx-TABLE_S4-Unnamed_25
Genes (35): KIAA1549, CREG2, OPLAH, AKR1D1, GBA3, SULT2A1, CYP3A5, SLCO1B1, ACADS, ACE, F12, CDS2, COBLL1, SLC22A2, COMT, SERPINI2, C12orf42, ACADL, SLC22A5, CYP4B1, LACTB, GCKR, SLC16A9, FADS1, SLC18A1, NAT8, PYROXD2, RBMS2, SLC22A1, CPS1, ACADM, TUFT1, UGT1A10, SGPP1, SLC2A9

Column: pone.0153672.s003.xlsx-TABLE_S2-S3_Table_mGWAS_results_for_Biocrates_and_Metabolon
Caption: evaluate whether a mGWAS finding on one platform was replicated on the other platform (**S3 Table**)  mGWAS results for Biocrates and Metabolon platforms.(XLSX)  Click here for additional data file
Genes (25): GBA3, ACADL, SLC2A9, SLCO1B1, ACADS, SGPP1, GCKR, CREG2, PYROXD2, DYNC1H1, FADS1, SERPINI2, SLC22A2, SLC16A9, SLC22A5, CYP3A5, NAT8, COMT, ACADM, CYP4B1, SULT2A1, OPLAH, ACE, CPS1, F12

Column: pone.0153672.s002.xls-TABLE_S1-Unnamed_10
Caption: from 1,001 individuals. Of these, 43 were designated as overlapping molecule by both platforms (**S2 Table**)  Metabolon and Biocrates platform comparison at 43 overlapping metabolites including correlation, heritability and peak mGWAS results.(XLS)  Click here for additional data file
Genes (17): L3MBTL4, NMNAT3, SPOCK1, NFATC4, PTPDC1, DYNC1H1, FADS1, CPS1, ACADM, SLC16A9, MALRD1, SPOCK3, ACADS, ITGBL1, POU6F2, GALNT13, LMO7

Column: pone.0153672.s002.xls-TABLE_S1-Unnamed_18
Genes (15): RBMS2, PRICKLE1, TAF4B, FADS1, CSMD1, COBLL1, STX8, IL1R2, ACADM, PHGDH, AK5, CPS1, ACADS, SLC16A9, SLC2A9
